Paper: PMC12635135
Source: Rummagene, which extracts columns of genes from supplementary tables. Genes are given as human symbols even where the study used another organism, and not in the table's order.

Column: 42003_2025_9052_MOESM4_ESM.xlsx-Supplementary_Data_11-Unnamed_13
Genes (33): CDH20 NPAS3 HOXB3 TADA2A SKAP1 HOXB4 HOXB9 GXYLT1 CALCOCO2 HOXB8 CNTN1 EPHA3 HOXB6 TTLL6 REDIC1 PDZRN4 HOXB1 ZMAT4 LRRK2 EGLN3 YAF2 HOXB7 ACACA SLC2A13 HOXB13 PCDH9 HOXB5 PRICKLE1 HOXB2 C17orf78 PPHLN1 ABCD2 AATF
